Paper: PMC6395664
Source: Rummagene, which extracts columns of genes from supplementary tables. Genes are given as human symbols even where the study used another organism, and not in the table's order.

Column: 41598_2019_Article_39650.nxml--Paracrine_factors
Caption: several paracrine factors which were well studied as commonly secreted from stem cells (Table **2**)  Upstream regulators of hWJ-MSC secretome known as stem cell paracrine factorsTNFTGFB1IL1BIL1AIL6COL18A1HGFMMP12MMP9TIMP3TGFB2
Genes (12): TGFB2, THBS2, MMP14, MMP10, TIMP3, TGFBI, CD44, MMP3, VEGFC, ALCAM, BDNF, CDH2

Column: 41598_2019_Article_39650.nxml--Upstream_Regulator
Genes (11): IL1A, TGFB2, TGFB1, IL1B, HGF, MMP12, TNF, COL18A1, MMP9, TIMP3, IL6
